Paper: PMC11546183
Source: Rummagene, which extracts columns of genes from supplementary tables. Genes are given as human symbols even where the study used another organism, and not in the table's order.

Column: mmc2.xlsx-Table_S1-Table_S1_Differential_genes_identified_in_MN
Genes (805): MXD4, IQCM, GPX8, HOXA9, ST6GALNAC3, ESYT3, FBLN2, FSCN1, PIP5K1C, OR52D1, ACTC1, LRRTM2, SERPINE1, IL17B, GPR183, NPTXR, SORCS1, DPY19L2, SPESP1, PPEF1, ZNF648, SPIN2B, CABP5, GHRL, SNTG1, ACCSL, SKA3, HBEGF, ZNF675, MFGE8, LYPD1, RNF148, SRPX2, TNFRSF9, TENM1, ITGBL1, SYCP2L, PTTG2, CGA, HPGDS, CFAP20DC, PDE4A, RGS1, OR5F1, CREB3L3, FGFBP1, FZD1, CALCR, LAIR2, LYZ, SPANXN4, IL22RA2, ISX, KRTAP4-1, CLEC4E, JPH3, SLC43A3, C1R, SCARA3, GABARAPL1, H2BC11, CIAO3, NPIPB15, NOS2, ZNF519, IFIT1B, IL10RA, PPP1R14C, TNK1, TNFAIP2, TACR1, GZMA, NAA11, PRDM14, FHL3, ZNF726, GRAMD1A, C5AR2, ATP10B, TGM2, SLAMF7, AKR1C8, PLEKHO1, CSRNP1, HCK, FAM110C, MMP13, SMIM21, WIF1, ITGAL, GPR143, PDK4, TMEM210, ACOXL, TAL2, IL13RA2, ZYX, TNC, OR13G1, LCE1A, FAM181A, DUSP1, RBM11, OR4K15, TSPYL2, RNPEPL1, MAGOHB, RTL1, UCP1, TFDP3, GPR37L1, MID1IP1, HSPB3, CST11, SLC43A1, CPO, TAS2R3, CACNB4, GABRR1, CYP27B1, LCN2, UBE2C, OR4D2, HRCT1, SLFNL1, CCNB3, GZMH, SCAMP4, KRTAP4-12, URAD, OLFML2A, CCNA2, ZNF385A, ESM1, DSPP, SLC4A2, GJB7, SLC17A4, ADORA1, GALP, SLC25A27, BUB1B, TIGD3, MTCP1, CDK2AP2, FXYD1, CLIC5, RTKN2, IL36A, UBE2F, IP6K3, USP43, ZNF430, ZNF471, DNAH6, CALCB, SHOC1, RNASEL, BTN3A2, TRPM6, GPR84, SUFU, GHRH, SLC29A3, CCDC17, CYBB, C1QL2, MRGPRG, CLDN4, APOBEC3G, CBLIF, OR5H1, PCSK1, LRRN3, MCF2, PSTPIP2, SLC10A1, UBTFL1, OR51M1, ZNF721, SIX3, ZFY, MAB21L2, TAS2R10, LGR5, NOP2, FAM24B, ANO4, KCTD4, ABCA9, CD40, ARHGEF26, OR8D1, CFHR5, CDC20, ZNF319, CPLX4, SERPINA4, GPRIN1, RD3L, SFRP4, FNDC9, CHI3L1, ZNF567, CTSS, SEMA3F, FKBP5, ADAMTS15, DEFB127, APLNR, RS1, CFAP161, RP1, TMEM151B, HSPB6, DNAH7, INMT, OR1L4, GPR15LG, SULT1C3, ENTPD2, GPR52, GORASP1, SLC25A52, HSFX4, NRG4, PA2G4, BAAT, KRTAP12-2, RNASE8, CT47B1, TAS2R31, APOLD1, PCSK9, GARIN6, PRELP, GRID2, ABCA12, CMYA5, ERICH6, PXDN, IQCF3, PPM1J, SLC25A41, COL9A1, CORO2A, TPX2, SCML1, OR2T29, DNAH11, LCE3C, OR9Q2, ZNF581, DKK2, GNGT2, CXCR6, IFNA10, ZYG11A, ANKRD2, RASSF2, FOXR2, AMELX, RBM20, TMEM54, CLDN1, CLIC6, HS3ST5, HESX1, RAB39A, GEM, DUSP10, ITGB4, AMPH, CATSPER1, HPX, ABCA5, NR4A2, KIRREL1, ZNF785, OR56A4, SYN3, GABRA1, CR1, MOXD1, PPFIA2, FIGLA, SLC1A6, CRISP2, H3C7, OTUD7A, NR4A3, FAM170B, PSCA, C9, PCDHB11, ZBTB16, LRRN4, ZNF517, ECM1, LIPG, EGF, CLEC4D, CXCL1, DEPDC1B, SEL1L2, FLI1, PRMT2IP, NEBL, TGM1, SOCS2, ZNF547, IFI6, RYR3, RGS2, PTGES, TCN1, EPHB4, DGKA, ZP2, C11orf42, GJD4, ARHGEF38, LSMEM1, CTNNA2, IL33R, NR4A1, RUFY4, CRAMP1, UGT1A1, KRT222, COL10A1, PRR23E, KLHDC8B, PFKFB1, NUTF2, SPANXN5, CFAP70, ZNF835, RGS6, DCDC1, PAGE3, PHLDB1, SPDYA, TOGARAM2, PYCARD, TBC1D21, MEIOC, SYT11, HOMER3, VHL, ATF3, CPAMD8, SCG3, CYLC2, MFSD12, KCNA3, KCNQ3, CXCL17, PTPRQ, ADAM23, RSKR, IMMP1L, IGFBP1, EFCAB3, CHORDC1, IL36R, SLC8A3, DNER, ALKAL2, SYT13, DEFB110, VCPKMT, EDNRA, SCG5, LCN9, OR7G3, PCDH9, CD52, PPP4R3C, PMP2, PCOLCE2, PDC, TGFB2, SLC9A5, EHD2, STIL, FIZ1, VGLL1, VWA3B, GNAT3, SCN10A, ERRFI1, TKTL1, CCNQ, LRRK1, TAS2R14, DCAF5, DNLZ, APOC1, CSK, TMC1, LRRC9, GPR176, C8orf48, ADAMTS19, RCC1, LINGO2, SH3BP5L, ADGRV1, HK3, EML5, TSC22D3, SCGB3A2, UCP2, ZNF487, ARHGAP11A, KLK1, ERMN, KLHL3, SYNPO2, ORAI2, RFFL, HAVCR1, AMER2, SPON2, KCNA7, FAM9A, DUSP19, TMEM244, GLI4, DPP6, SLC34A2, GP2, CLRN1, PNMA8A, H3-5, UGT1A7, MS4A6E, CCL5, ZNF70, SPDYE18, PTPRO, TMEM169, LRRC2, BCAN, NRIP3, EBLN2, ALX1, GLB1L3, RFPL2, ABCG1, GALNT5, TSSK3, OR8D4, VCAN, LIPJ, HS3ST6, C2orf66, NDST3, SPATA31A1, LPL, BTNL8, SPINK9, DCAF4L1, PCDHB16, EGR1, KCNG3, PTPRZ1, PZP, OMG, MTSS2, RAD9B, OR6C70, NHLH1, ADRA2A, CIB2, OR8K3, TSPAN10, ID3, TAS2R19, ECT2, RIIAD1, AK5, SMIM22, CHRM2, DDIT3, MEPE, CCSER1, ZNF552, TM4SF20, KRTAP13-1, POU1F1, OAS3, NKX6-3, H2AC4, CNPY4, BASP1, LOC100507221, REG1A, BCL6B, KCNS3, TIPARP, MTNR1A, CYP3A5, CAPN6, IKZF1, COL6A3, AXL, TRIM50, CBX6, POU5F1, FSIP2, OR4E2, KRTAP19-5, MYDGF, RASD1, PCDHB7, ATAD3C, THBS2, FAM47A, OR4F15, DLG2, HAS2, BTBD18, OR6C3, MT1E, KCNAB1, FUT5, SSMEM1, NUGGC, FAM47B, STRA8, SPON1, MT1A, RADX, CAVIN3, GPR3, C1QB, FAM47C, PCDHB6, MAPK11, DOCK2, NLRP14, ZMAT1, MSS51, SULT1C4, ZNF440, LRIT1, F3, MPEG1, H2AC17, IQCJ, C20orf173, NDNF, MAB21L4, OR51B2, LCE3E, LRP1B, DCD, APOBEC3F, PCOLCE, OR4C15, PTGIS, LEFTY1, ZNF610, SCN2A, BCL2L2, LCN8, TMED7, IGFBP2, LONRF1, WDR81, TIPE3, ITGA11, B3GNT5, DYRK2, DEFB128, ZNF222, SALL2, C3, LBX2, SELP, SLC26A7, ZNF224, LPCAT4, F12, SCN3A, HBA2, LENEP, ZNF589, CDKN3, OR10AD1, H4C4, STAP1, CCDC188, WNK3, AHNAK2, MSTN, CYP4Z1, OR2J3, CNGA2, RABL2B, IQANK1, SPACA1, MEIKIN, PSKH2, AXDND1, TEKT4, SLC25A25, CCNL1, PARVG, HBA1, TIGIT, PRR27, OR51I1, OR51A4, PLSCR5, CRCT1, FMOD, RAB3D, SLC25A33, HAMP, EFNB2, REEP4, C10orf120, PCDHGA1, KLF14, JAKMIP2, IFNK, FXYD5, OR5D16, DUX4, XXYLT1, GLIPR2, BOC, FOS, ABO, GCNT3, TGFB1, NTNG1, KCNJ14, INAFM1, FBLL1, DAZL, GOLGA6B, NPHS1, OR56A5, CEP85L, CASP12, NEFM, METTL21C, GALNT16, SLC4A7, FLRT1, PJVK, OR6N2, OR56B4, HDAC5, LRTM1, IFNAR2, UBE2QL1, TGFB1I1, H3C4, TASL, PCLAF, TNMD, TUBGCP3, SLC30A8, SEMG1, PIK3C2G, FGA, TULP2, UBQLNL, S100A1, TDRD15, BMP6, GIPC3, NTNG2, CST6, ZWINT, ABCA10, APOBEC2, FBXW7, OR2G6, RAD51, WDR27, TAS2R46, AASS, MYCBPAP, ZNF138, FOSB, SHC4, CCL11, GIMAP2, NAALAD2, SCN7A, NHLRC4, COL3A1, MFAP4, MAGEB16, STRIT1, KRTAP9-1, F2RL2, BTN3A1, PRH2, NEUROD2, C1S, C1QC, GCNA, NFKBIZ, CD180, ACTMAP, TMEM225, DDX25, GPR18, MASP2, OR6C74, STARD5, SRY, VXN, OR7C2, PTPRCAP, RGPD3, CXCL2, PDE10A, INPP5D, NR0B2, PTPN22, SLC2A7, MXD3, OR4A15, DHFR, ASB6, NR5A1, GARIN1B, WDR49, LDHAL6B, SLC9C1, DYTN, FILIP1, CLEC2A, DAAM2, ALPP, RLBP1, RSPO4, DEFB4B, EGFLAM, SGK1, TRIM42, NLRP9, HMCN1, ARPC1B, CMTM3, PIWIL1, CYP4A22, DIO2, CEMIP, GNG8, CD37, KCNH7, ITPKC, SLC29A2, CLEC7A, TMEM100, GAD1, OR4F6, HS6ST2, PIK3IP1, CD36, CFAP157, OR9A2, PLTP, SNAP25, FOXO3, TESMIN, DYNAP, LCE2C, BANP, PLCD3, GALNT17, ACTL6B, APOBEC3C, FJX1, BNC1, SIRPG, SLC6A1, TEX12, LDLR, CAPN13, TLR7, C1QTNF9B, DEPDC1, GK2, INKA1, PRRX1, HBB, CFAP58, TOP2A, MASP1, GADD45B, CHRNA2, UTP14A, PON3, FGF17, CYP11B2
